Gene lists read by software from the paper's tables and supplementary files (Rummagene). Names were converted to human gene symbols, whatever the organism studied; row order is not kept.

Genes (127): MTG1, SDHA, RBPMS, WDR89, THYN1, ELP3, C19orf53, NFYC, TASP1, EIF3E, NDUFV1, DHRS3, MRPL33, BSDC1, PYM1, GPANK1, C6orf136, N4BP2L2, EIF4B, H3-3A, IFRD1, DHDH, DENND11, ARMH3, LMBRD2, ABHD13, ERMP1, PDCD5, EIF3J, PA2G4, ADHFE1, ELP6, MPV17, NFYA, CLSPN, ASMTL, NDUFV2, CCDC82, VTA1, ZCCHC9, C22orf39, DNAJC9, MIX23, RTN4IP1, NCS1, CLPB, GPX7, LYAR, TATDN1, OXLD1, DCPH1, NIF3L1, BLTP2, SDHB, CYSTM1, PBDC1, EIF3D, TYW1, HID1, EIF2S3, LENG1, ATOSA, EIF3H, PXMP2, WDR44, GFM2, TMCO4, MRRF, RPL29, ADCK5, COMT, AKAP10, WHR1, RPS15, HECTD2, AP2S1, ADCK2, CMBL, SETD6, MKLN1, PBLD, TMEM205, MTOR, ELP1, TTF1, OLA1, MDP1, REX1BD, CNNM4, MEMO1, CDK5, ZGRF1, RNASEK, RPS24, PDHB, NBR1, CARNMT1, MSH3, ASTE1, SAP30BP, NFYB, UNC50, NDUFAF7, SERF1A, MRPL1, GRTP1, DNAJC11, HDDC2, TMEM223, SELENOO, RNF13, IK, MRPL49, HGH1, TSTD1, OAT, ZNF277, CZIB, C1orf35, CWF19L1, BLCAP, TLCD4, HDHD3, PPP1R16A, CDC7, RPL32, ZNRD2
Column: elife-76000-supp1.xlsx-coding_genes_metadata-Human_ortholog
Caption: genome (Figure 1A). Information for all deletion and overexpression strains analysed is available in **Supplementary file 1**  Details of strains and conditions

Genes (75): H3-3A, VTA1, MYG1, EIF4B, GRTP1, THYN1, NCS1, RBPMS, EIF3J, CLPB, C19orf53, ADCK2, ZNF277, MDP1, NFYB, TTF1, HID1, EIF3H, EIF3D, CDK5, DENND11, ELP1, ADCK5, LENG1, PPP1R16A, NDUFV1, TSTD1, RPS15, TLCD4, MTOR, ERMP1, OXLD1, DCPH1, MTG1, OAT, PDHB, WDR89, SDHB, WDR44, ELP6, DNAJC9, MRRF, MRPL49, MRPL33, SELENOO, HDDC2, NFYC, AKAP10, BLCAP, ZCCHC9, MRPL1, RPS24, GFM2, OLA1, CNNM4, SETD6, EIF3E, SDHA, AP2S1, C22orf39, CZIB, SERF1A, RPL32, ZGRF1, CLSPN, TMEM205, ABHD13, NFYA, DHRS3, GPX7, MEMO1, NDUFV2, PDCD5, MIX23, ELP3
Column: elife-76000-supp5.xlsx-cluster_members-Human_orthologs
Caption: similar (0) to their fitness in the corresponding control condition (Figure 5—figure supplement 1B, **Supplementary file 5**)  Clustering analysis of deletion-mutant phenotypes

Paper: PMC8730722
